Paper: PMC7936224
Gene lists read by software from the paper's tables and supplementary files (Rummagene). Names were converted to human gene symbols, whatever the organism studied; row order is not kept.

Column: main.nxml--Target
Caption: Gallus gallus FSHR, AMHR2, STAR, CYP11A1, HSD3B1 mRNA and 18S rRNA were described in **Table 1**  Primer pairs for G. gallus FSHR, AMHR2, STAR, CYP11A1, HSD3B1, and 18S rRNAFSHRAMHR2STARCYP11A1HSD3B118S rRNA
Genes (5): STAR, AMHR2, FSHR, HSD3B1, CYP11A1
